Source: Rummagene, which extracts columns of genes from supplementary tables. Genes are given as human symbols even where the study used another organism, and not in the table's order.

Genes (13): HOXB5, PTPRN2, SOX11, PRDM14, SCGB3A1, CDKN2A, TMEM106A, ALOX5, EFEMP1, KCNH2, TCAF1, HIC1, WFDC2
Column: nihpp-rs6331572v1.nxml-Table_2-Gene

Paper: PMC12045346
